Paper: PMC11566655
Gene lists read by software from the paper's tables and supplementary files (Rummagene). Names were converted to human gene symbols, whatever the organism studied; row order is not kept.

Column: 12951_2024_Article_2972.nxml-Table_1-Indication
Genes (5): HAO1 ALAS1 TTR LDHA PCSK9
